Gene lists read by software from the paper's tables and supplementary files (Rummagene). Names were converted to human gene symbols, whatever the organism studied; row order is not kept.

Genes (19): MAD2L2 PCNA POLA1 POLB POLD1 POLE POLH POLI POLK POLL POLM POLN POLQ RAD18 REV1 REV3L TP53 UBE2A USP1
Column: NIHMS651721-supplement-table_3.xlsx-Geneset_details-Unnamed_1

Genes (16): PCNA POLA1 POLB POLD1 POLE POLH POLI POLK POLL POLM POLQ RAD18 REV1 REV3L TP53 USP1
Column: NIHMS651721-supplement-table_3.xlsx-Geneset_details-Unnamed_2

Genes (148): ANLN ASF1B ASPM ATAD2 AUNIP AURKA AURKB BIRC5 BLM BORA BRCA2 BUB1 BUB1B C5orf34 CCNA2 CCNB1 CCNB2 CCNE1 CDC20 CDC25C CDC45 CDC6 CDCA2 CDCA5 CDCA8 CDK1 CDKN3 CENPA CENPE CENPF CENPI CENPK CENPL CENPM CENPN CENPU CEP55 CIP2A CKAP2 CKAP2L CKS1B CKS2 DDIAS DEPDC1 DEPDC1B DIAPH3 DLGAP5 DNA2 DSCC1 DTL E2F8 ECT2 ERCC6L ESPL1 EXO1 FANCD2 FANCI FOXM1 GEN1 GINS1 GPSM2 GTF2E1 GTSE1 H2AZ1 HJURP HMGB2 HMMR IQGAP3 KIF11 KIF14 KIF15 KIF18A KIF18B KIF20A KIF20B KIF23 KIF2C KIF4A KNL1 KNSTRN KPNA2 LRR1 MAD2L1 MASTL MCM10 MCM2 MCM8 MELK MKI67 MND1 MTFR2 MYBL2 NAA50 NCAPG NCAPG2 NCAPH NDC80 NEIL3 NEK2 NUF2 NUSAP1 OIP5 ORC6 PBK PCLAF PIMREG PLK4 POC1A POLQ PRC1 PRR11 PSRC1 PTTG1 RACGAP1 RAD51 RAD51AP1 RAD54L RFC3 RFC4 RRM2 RSRC1 SACK1D SASS6 SGO1 SGO2 SKA3 SMC2 SMC4 SPAG5 SPC24 SPC25 STIL TACC3 TBC1D31 TIMELESS TK1 TOP2A TOPBP1 TPX2 TRIP13 TRMU TROAP TTK TYMS UBE2C UBE2T UMPS ZWINT
Column: NIHMS651721-supplement-table_2.xlsx-200_probesets-Unnamed_3

Paper: PMC4415602
